Source: Rummagene, which extracts columns of genes from supplementary tables. Genes are given as human symbols even where the study used another organism, and not in the table's order.

Genes (14): BBS9, C12orf57, C3, C4A, C5, C6, CD82, CKLF, MIEN1, NUCLEOLIN, POLR3E, POLR3F, POLR3H, SUPT20H
Column: 41467_2022_Article_28363.nxml--Antibody_clone
Caption: immunization. The animal was immunized according to the long vaccination regimen (Wks 0, 3, **1**)  Detailed characterization of isolated murine BG505.MD39-specific clones in terms of VH, VJ, VD, VK, VK, VJ gene usage, HCDR3 and LCDR3 lengthsC3C4C5C6C10C11C13C16C18C19C20C22C23C24C25C26C27C28C30C32C33C34C35C37

Paper: PMC8816947
